Source: Rummagene, which extracts columns of genes from supplementary tables. Genes are given as human symbols even where the study used another organism, and not in the table's order.

Genes (391): SLC16A6, SLC43A1, SLC44A3, SLC35D3, SLC22A25, SLC6A3, SLCO1C1, SLC22A3, SLC41A3, SLC46A2, SLC35F5, SLC35F2, SLC17A2, SLC6A6, SLC2A3, SLC25A46, SLC12A4, SLC34A1, SLC25A26, SLC30A1, SLCO3A1, SLC12A8, SLC22A7, SLC2A13, SLCO6A1, SLC30A9, SLC49A4, SLC22A12, SLC12A6, SLC25A3, SLC38A6, SLC46A3, SLC22A15, SLC38A5, SLC25A44, SLC28A3, SLC22A23, SLC22A1, SLC7A2, SLC6A5, SLC27A2, SLC25A41, SLC38A8, SLC25A18, SLC7A14, SLC7A13, SLC40A1, SLC9A9, SLC35G4, SLC71A2, SLC15A3, SLC47A2, SLC23A2, SLC2A2, SLC41A1, SLC22A24, SLCO2B1, SLC9A6, SLC24A1, SLC10A2, SLC7A5, SLC26A2, SLC44A2, SLC16A14, SLC25A39, SLC29A4, SLC25A33, SLC35E1, SLC26A11, SLC25A27, SLC35G6, SLC19A1, SLC6A14, SLC18A1, SLC39A8, SLC52A2, SLC19A3, SLC25A30, CLN3, UNC93B1, SLC16A9, SLC9C1, SLC30A6, SLC39A7, SLC20A2, SLC26A7, SLC29A2, SLC39A10, SLC43A2, SLC22A8, SLC10A6, SLC4A7, SLC35A1, SLC71A1, SLC2A9, SLC68A1, SLC39A11, SLC25A13, SLC44A5, SLC25A32, SLC37A2, SLC18B1, SLC49A3, SLC17A8, SLC2A6, SLC25A36, SLC2A1, SLC30A2, SLC16A8, SLC12A3, SLC23A1, SLC51B, SLC4A9, SLC6A8, SLC39A5, SLC6A2, SLC13A5, SLC36A3, SLC35F4, SLC39A13, SLC24A4, SLC39A3, SLCO2A1, SLC12A2, SLCO4C1, SLC22A2, SLC38A3, SLC38A10, SLC37A3, SLC4A1, SLC38A1, SLC25A5, SLC41A2, SLC25A14, SLC16A3, MFSD8, SLC35H1, SLC7A9, SLC25A40, SLC29A3, SLC44A1, SLC25A45, SLC5A4, SLC2A7, SLC15A4, SLC35D1, SLC8A2, SLC4A4, SLC45A1, MFSD6, SLC7A11, SLC25A4, SLC2A5, SLC26A5, SLC16A12, SLC5A2, SLC8A1, SLC38A4, SLC35G3, SLC6A12, SLC38A11, SLC35A4, SLC25A43, SLC6A18, SLC30A4, SLC35E4, SLC26A1, SLC24A5, SLC12A9, SLC6A20, MFSD11, SLC26A6, MFSD6L, SLC25A37, SLC6A9, SLC5A6, SLC17A3, SLC36A2, SLC25A22, SLC39A1, SLC66A2, SLC2A14, SLC1A7, SLC2A4, SLC6A13, SLCO1B3, SLC7A7, SLCO5A1, SLC18A3, SLC9A2, SLC4A2, SLC30A10, SLC1A2, SLC45A2, SLC5A11, SLC17A4, SLC35A3, SLC25A17, SLC7A6, SLC1A4, SLC9A3, SLC4A10, SLC45A3, SLC25A51, SLC22A11, SLC16A7, SLC35G5, SLC39A14, SLC5A7, SLC31A1, SLC22A6, SLC10A5, SLC25A19, SLC38A9, SLC1A5, SLC13A3, SLC6A11, SLC52A3, SLC4A3, SLC22A10, SLC35E2B, SLC38A2, SLC34A3, SLC3A1, SLC22A14, SLC24A2, SLC22A9, SLC25A12, SLC5A1, SLC16A10, SLC16A2, SLC66A1, SLC6A17, SLC6A15, SLC37A1, SLC10A7, SLC8B1, SLC35F3, SLC25A38, SLC25A23, SLC39A2, SLC25A20, SLC28A2, SLC16A1, SLC67A1, SLC47A1, SLC1A1, SLC9A7, SLC25A28, SLC25A53, SLC2A10, SLC4A5, SLC9B1, SLC25A11, SLC5A10, SLC5A3, SLC48A1, SLC10A3, SLC23A3, SLC27A3, SLC28A1, SLC13A2, SLC22A31, SLC35G2, SLC5A8, SLC9A8, SLC12A5, SLC39A4, SLC25A29, SLC44A4, SLC17A1, SLC25A25, SLC32A1, SLC35D2, SLC9C2, SLC35A5, SLC22A4, SLC25A47, SLC22A13, SLC66A3, SLC38A7, SLCO4A1, SLC25A52, SLC35F1, SLC27A5, SLC35B3, SLC7A3, SLC25A1, SLC35C1, SLC4A8, SLC30A8, SLC51A, SLC16A5, SLC9A4, SLC25A21, SLC25A35, SLC25A48, SLC2A8, SLC26A3, SLC1A3, SLC24A3, SLC26A8, SLC29A1, SLC25A42, SLC35G1, SLC10A1, SLC36A4, SLC31A2, MFSD1, SLC16A13, SLC35B2, SLC25A16, SLC22A5, SLC7A1, SLC27A6, SLC27A4, SLC45A4, SLC11A2, SLC26A9, SLC9A1, SLC36A1, SLC35B4, SLC30A7, SLC25A2, SLC4A11, SLC16A11, SLC20A1, SLC1A6, SLC25A10, SLC17A9, SLC2A11, SLC6A19, SLC25A34, SLC5A5, SLC6A7, SLC9B2, SLC39A6, SLC35E3, SLC30A3, SLC7A8, SLCO1A2, SLC3A2, SLC11A1, SLC13A1, SLC35F6, SLC26A4, SLC25A31, SLC5A9, SLC7A4, SLC16A4, SLC15A1, SLC6A16, SLC10A4, UNC93A, SLC9A5, SLC12A1, SLC17A5, SLC35A2, SLC27A1, SLC30A5, SLC2A12, SLC43A3, SLC19A2, SLC22A16, SLCO1B1, SLC18A2, SLC37A4, SLC6A1, SLC22A17, SLC13A4, SLC25A6, SLC6A4, SLC50A1, SLC39A12, SLC39A9, SLC5A12, SLC25A24, SLC12A7, SLC35B1, SLC17A7, SLC33A1, SLC34A2, SLC52A1, SLC67A2, SLC15A2, SLC17A6, MFSD12, SLC46A1, SLC8A3, SLC7A10, SLC25A15
Column: 41598_2025_28473_MOESM6_ESM.xlsx-r-Gene; 41598_2025_28473_MOESM6_ESM.xlsx-p-Gene

Paper: PMC12749926
